Gene lists read by software from the paper's tables and supplementary files (Rummagene). Names were converted to human gene symbols, whatever the organism studied; row order is not kept.

Genes (44): AGA, ANKRD36B, ARPC3, ATP2B4, BRIP1, CCL5, CERS2, CXCL10, DDX60, DIXDC1, DSC2, EI24, G6PC3, GEMIN2, GTF2B, HERC5, HMGB1, HNRNPA3, IFI44, IFI44L, IFIH1, IFIT1, IFIT2, IFIT3, IQGAP1, LEMD3, MINPP1, MPDU1, MRPS15, NDUFAF4, NENF, OASL, POP4, RIGI, RMND5A, RPL29, RRN3, SCAMP1, SESN1, SLC16A6, SUCLG1, TRIP11, TXN, ZNHIT6
Column: oncotarget-07-75425-s004.docx-0-Gene_name
Caption: from differentially expressed genes following SALL4 knockdown in the lung cancer cell line H661 (**Supplementary Table S3**)

Genes (55): ABCA8, ABHD6, ABI3BP, ACTR5, ADAMTS8, ADAMTSL3, ADH1B, ASPA, CAVIN2, CBFA2T2, CD93, CFD, CLDN5, CLEC1A, COL10A1, COL11A1, COL8A2, CST1, CST4, DACH1, DDX27, DNASE1, EMCN, FABP4, FHL5, GPX3, GRK5, HIGD1B, HUS1, ICAM2, ITM2A, KIAA0040, KIF26B, KLF4, KLF9, LDB2, MMP11, MORC2, MYCT1, NOX4, PDK4, PPEF1, PTPRB, SNRK, SPTBN1, STARD8, STX11, SUGCT, SULF1, TGFBR3, THBS2, TOMM34, VWF, ZNF106, ZNF692
Column: oncotarget-07-75425-s002.docx-0-Gene_name
Caption: signature generated from the comparison between normal human control versus primary lung cancer samples (**Supplementary Tables S1**)

Genes (43): ACKR1, ADA2, ADH1B, AQP1, AQP4, ATG4A, BTK, CCR2, CD1D, CD52, CREBL2, CYB5R4, DDX17, DNASE2B, DYNC1H1, FBP1, GART, GGA1, GIMAP4, GIMAP6, GLRX, HMBOX1, HOXC6, ICAM2, IGF1R, KLRB1, LPL, LTA4H, MBTD1, PCF11, PLA1A, PLA2G1B, POMT2, PTK7, RIF1, SELP, SLC4A1AP, TMEM9B, TPST1, TRAIP, TRIM22, WHRN, ZNF692
Column: oncotarget-07-75425-s003.docx-0-Gene_name
Caption: comparison between normal human control versus primary lung cancer samples (Supplementary Tables S1 and **S2**)

Paper: PMC5342750
